Paper: PMC10345962
Source: Rummagene, which extracts columns of genes from supplementary tables. Genes are given as human symbols even where the study used another organism, and not in the table's order.

Column: can-23-0186_supplementary_data_suppst1-st10.xlsx-ST9_Activated_upstream_regs-Upstream_Regulator
Caption: All Supplementary Tables  Click here for additional data file
Genes (8): AKT1 ATF4 CLPP IL15 KDM5A MAP4K4 MXD1 NUPR1
